Source: Rummagene, which extracts columns of genes from supplementary tables. Genes are given as human symbols even where the study used another organism, and not in the table's order.

Genes (23): AKAP13 ATP13A4 CALN1 CD53 CDH18 CDH22 CES2 CNTNAP2 COL19A1 DAB1 DENND2D FHIT FTO IMPG1 KCNJ6 MEIS2 NPAS3 PPM1H PXDC1 TRAF3IP2 TRPC6 TSHZ2 ZNF83
Column: v1.xml-Table_2-Gene

Genes (5): CNTNAP2 DAB1 GABBR2 NOS1 NPAS3
Column: v1.xml-Table_3-Gene

Paper: PMC12854273
